Paper: PMC12732499
Source: Rummagene, which extracts columns of genes from supplementary tables. Genes are given as human symbols even where the study used another organism, and not in the table's order.

Column: ijms-26-11986.nxml-Table_2-Targets
Genes (8): CTLA4 LAG3 TIGIT IDO1 HAVCR2 VSIR CD274 TREM2
